Source: Rummagene, which extracts columns of genes from supplementary tables. Genes are given as human symbols even where the study used another organism, and not in the table's order.

Genes (89): IL24, SOX17, BMP2, PTGS2, NR2F2, RGS2, PER2, ELN, AP3S2, NR4A2, PTK2, ARNT, ITGB8, GDNF, JAM2, JAG1, MYOCD, RAPGEF1, FGF7, ID3, HGF, MAP3K3, ANGPT1, RGS4, PDCD6, ANGPTL1, ADAM8, RBPJ, TNFSF15, KCNMA1, SPRY4, ECE1, SOCS3, PRDM1, SMAD3, HMOX1, PNPLA6, TEAD2, LIF, CXCL8, KCNJ2, TNFRSF1B, RGCC, EPHB2, EDNRB, BDNF, GLI3, ADAMTS1, ARAP3, SMAD9, ACKR3, CCL11, PTX3, RHOJ, CXXC5, H2AX, MAP2K6, ESM1, APLN, RASA1, SEMA3A, BDKRB2, WLS, DLC1, MAML1, WNT5A, EMP2, RSPO3, PTPN1, NRAS, SEMA5A, AKT3, EDNRA, TUBA4A, FGF1, MMP3, F2RL1, EDN1, PDE2A, ID1, HEG1, COL13A1, ADM2, KCTD10, MET, SEMA3C, PAPPA, SOX4, CD34
Column: pgen.1007681.s005.xlsx-Sheet1-Table_S5_IPA_analysis_of_DE_genes_identified_in_siSMAD3_knockdown_-_RNA-Seq_studies_identified_a_Vascular_Development_regulatory_network
Caption: molecular interactions in the IPA Knowledge Base to build a gene network (Fig 2, **S5 Table**)  IPA analysis of DE genes identified in siSMAD3 knockdown—RNA-Seq studies identified a Vascular Development regulatory network.(XLSX)  Click here for additional data file

Paper: PMC6198989
